Paper: PMC5266396
Source: Rummagene, which extracts columns of genes from supplementary tables. Genes are given as human symbols even where the study used another organism, and not in the table's order.

Column: crt-2016-085.nxml--Mitomycin
Caption: as having correlation coefficients of ≥|0.7| with drug-specific chemosensitivity. The results are listed in **Table 2**  List of the top-ranked genes which showed positive or negative association with drug-specific chemosensitivity for four drugsGeneTAZRHBDL2YOD1KELLEMD2FBXL19APOHTSEN2TUBD1PFDN4BCAS3POU1F1CA4CTRB1
Genes (14): WDR33, ZNF525, USP8, EPB41, AIFM1, GLRB, PPM1B, PLPP1, FAM149A, PTPN4, FTO, PXK, SCN7A, PRDM5

Column: crt-2016-085.nxml--Gemcitabine
Genes (13): PARVA, TBX21, LHFPL2, KCTD15, GLRX, RFC1, ACR, DARS2, MNX1, SHF, EMC9, ARSB, PTP4A3

Column: crt-2016-085.nxml--Unnamed_4
Genes (13): COPS5, NAGA, USP29, ANKRD39, KRT80, TIPE3, NKRF, CC2D2B, SLC67A2, SPATA12, SNURF, UBL4A, CDH24

Column: crt-2016-085.nxml--Unnamed_6
Genes (13): TUBD1, BCAS3, PFDN4, TSEN2, CA4, APOH, RHBDL2, KEL, YOD1, LEMD2, POU1F1, FBXL19, CTRB1
